Source: Rummagene, which extracts columns of genes from supplementary tables. Genes are given as human symbols even where the study used another organism, and not in the table's order.

Genes (85): SEC24A CCSER2 FEM1C TET2 ZMAT3 MPHOSPH6 TMEM86A RANBP2 ZNF460 KLRC4-KLRK1 MAP3K2 KIAA0825 DDX6 APC GREM1 MXRA5 INHBA PEAK1 TC2N NCOA1 PNPO TGFBR1 KMO PIAS1 VCAN KLHL9 PRDM1 GCC2 INO80D BMP8A TMEM87B PPP3CA SPTY2D1 C2CD4A SLAIN2 UBR1 TRIP11 ZNF292 ZNF562 GTF2A1 CA10 WASHC4 DPP8 CEP128 FOCAD TNFSF11 BMPR2 PURA MFAP3 ZBTB20 NEDD4 AFF4 F2RL2 PSMD5 NFE2L1 SERHL2 RNF11 ELK4 TCF12 NFAT5 F2R FOXP1 ENTPD1 SFMBT2 DTWD2 ANKRD12 CNOT6L SLC30A7 DENND4C ANTXR1 IDE GUCY1A1 GPR137B SEC24B SP2 STAM2 VPS53 TCF4 ZBED6 FHIP2A ADAMTS12 ARID4A ITGAV NFIA ATRX
Column: 40618_2024_Article_2526.nxml-Table_6-Gene_symbol

Paper: PMC12049402
